Paper: PMC7226796
Source: Rummagene, which extracts columns of genes from supplementary tables. Genes are given as human symbols even where the study used another organism, and not in the table's order.

Column: cells-09-00805.nxml--EntrezGene_Symbol
Caption: parameters, we identified 76 proteins that were significantly dysregulated by drug treatment (Table 1, **Table 2**)  U-251 proteins significantly dysregulated by Bafilomycin A1 or Rapamycin12 hUp-regulated by drug treatment *PCSK9STC1MFGE8TNFRSF4PEX5APPCSF3RFTH1 FTLIGFBP5BMP6LAMA1 LAMB1 LAMC1APOEIL6STCXCL11LYZCST3CTLA4THBS2KLK5ROR1FGF20GPNMBGRNIGFBP2CTSAPSMD7AMIGO2L1CAMRTN4RC4A C4BFSTL3SERPINE1FGF1LRIG3ICAM5ACY1GSNMRC2HTRA2IDUAMMP2EFNA2GAS1EPHB2AKT1 AKT2 AKT3PROS1Down-regulated by drug treatment *SIGLEC1CTSBCTSHHIST1H1CCKBNACACDC2 CCNB1PFDN5SPHK1EIF4G2DNAJB1TNCPGAM1CDK2 CCNA2HK2KPNA2NRP1TFPIHSPA1ACFITGM3KLK7SERPINA3ANGMICBTNFRSF1APES1GFRA1RPS3PRKCI
Genes (70): ACY1, AMIGO2, ANG, APOE, APP, BMP6, CFI, CKB, CSF3R, CST3, CTLA4, CTSA, CTSB, CTSH, CXCL11, DNAJB1, EFNA2, EIF4G2, EPHB2, FGF1, FGF20, FSTL3, GAS1, GFRA1, GPNMB, GRN, GSN, H1-2, HK2, HSPA1A, HTRA2, ICAM5, IDUA, IGFBP2, IGFBP5, IL6ST, KLK5, KLK7, KPNA2, L1CAM, LRIG3, LYZ, MFGE8, MICB, MMP2, MRC2, NACA, NRP1, PCSK9, PES1, PEX5, PFDN5, PGAM1, PRKCI, PROS1, PSMD7, ROR1, RPS3, RTN4R, SERPINA3, SERPINE1, SIGLEC1, SPHK1, STC1, TFPI, TGM3, THBS2, TNC, TNFRSF1A, TNFRSF4
